Paper: PMC8262245
Source: Rummagene, which extracts columns of genes from supplementary tables. Genes are given as human symbols even where the study used another organism, and not in the table's order.

Column: DataSheet1.DOCX-0-Gene
Caption: Click here for additional data file
Genes (18): ARID1A BRAF EGFR ERBB2 FBXW7 FGFR1 FGFR3 HRAS IDH1 IDH2 KIT KRAS NRAS PDGFRB PIK3CA PTEN RET STK11
